Paper: PMC11567144
Gene lists read by software from the paper's tables and supplementary files (Rummagene). Names were converted to human gene symbols, whatever the organism studied; row order is not kept.

Column: 41598_2024_75496_MOESM4_ESM.docx-0-Single_Nucleotide_Polymorphism_1
Genes (16): CCR9, LAMB1, BANK1, FCGR2A, UBASH3A, YDJC, CTLA4, FOS, PLEK, IFNG, BAZ2B, CD247, DENND1B, LPP, TAGAP, XKR6
